Paper: PMC8304649
Source: Rummagene, which extracts columns of genes from supplementary tables. Genes are given as human symbols even where the study used another organism, and not in the table's order.

Column: children-08-00576.nxml--Unnamed_0
Caption: **Table 4**  Correlation of the conventional laboratory items and five selected candidate proteinsS100A8S100A9S100A12DEFA1ORM1
Genes (5): S100A12 DEFA1 ORM1 S100A8 S100A9
